Paper: PMC9873639
Source: Rummagene, which extracts columns of genes from supplementary tables. Genes are given as human symbols even where the study used another organism, and not in the table's order.

Column: 41467_2023_36163_MOESM3_ESM.xlsx-Fig_1A-C_Supp_1-3-TRANSCRIPT-Unnamed_0
Genes (769): ABCA4, ABHD17B, ABHD5, ABL2, ACER3, ACKR3, ACSL1, ADA, ADAM19, ADAM8, ADAMTS12, ADAMTS4, ADAMTS7, ADAMTS9, ADD3, ADGRE1, ADGRE2, ADGRE3, ADGRG1, ADGRG3, ADM, ADNP2, AEN, AFF4, AGO2, AGPAT4, AIF1, AKAP12, AKAP13, ALAS1, ALOX12B, ALOX5, ALPK3, AMD1, AMPD2, ANGPT2, ANGPTL4, ANTXR2, AOAH, APBA2, APBB1IP, APOBEC3A, APOBR, APOL6, APOLD1, ARHGAP29, ARHGAP4, ARHGAP9, ARID3A, ARID4B, ARID5A, ARID5B, ARIH1, ARL13B, ARL4C, ARL5B, ARPC5L, ARRB2, ARRDC3, ART4, ASXL1, ATG2A, ATP13A3, B3GNT5, B3GNT7, B4GALT5, BACH1, BAG3, BASP1, BATF3, BAZ1A, BBC3, BCAR1, BCAR3, BCAT1, BCL10, BCL2A1, BCL2L11, BCL6, BCORL1, BDKRB2, BID, BIRC2, BIRC3, BLK, BMAL1, BMP2, BTBD19, C16orf54, C17orf107, C2CD4A, C2CD4B, C3orf52, C6orf141, C9orf72, CALCRL, CCDC102B, CCDC9, CCL2, CCL20, CCL21, CCN1, CCNK, CCNT1, CCNYL1, CCR4, CCR7, CD163, CD163L1, CD1A, CD200, CD22, CD274, CD28, CD300A, CD300E, CD37, CD5, CD53, CD55, CD6, CD79A, CD83, CD86, CDC42EP2, CDC42EP3, CDH13, CDK17, CDK2, CDK6, CDKN1A, CEBPD, CEMIP2, CEP170, CGNL1, CHD1, CHD7, CHIC2, CHRDL1, CLDN1, CLEC12A, CLEC4E, CLN8, CMTM7, CNKSR3, CNST, COLEC12, COQ10B, CORO1A, COTL1, COXFA4L3, CPEB4, CREB5, CREM, CRY1, CSF1R, CSF2RA, CSF3, CSF3R, CSRNP1, CST7, CTSS, CTTNBP2NL, CUBN, CXCL1, CXCL11, CXCL16, CXCL3, CXCL8, CXCL9, CXCR1, CXCR2, CXCR4, CYBA, CYBB, CYLD, CYP4F3, CYTH1, CYTH4, CYTIP, DAPK3, DCP1A, DCUN1D3, DDIT3, DDIT4, DENND4A, DEPP1, DGAT2, DLC1, DLGAP2, DMTN, DNAJA1, DNAJA4, DNAJB4, DNAJB9, DNMBP, DOCK5, DOK2, DOK3, DOT1L, DTX1, DUSP10, DUSP4, DUSP5, DUSP6, DUSP8, DYRK3, EFEMP1, EFHD2, EFNA5, EGLN3, EHD1, EIF1AY, EIF5, ELF1, ELL, ELL2, ELOA, ELOVL5, EMILIN2, EMP1, ENTREP1, EPB41L2, EPHB2, EREG, ERF, ERI1, ERO1A, ERRFI1, ETS2, EXOC3L1, EZH2, F3, FAM107B, FAM171B, FAM174B, FAM222A, FAM43A, FBXO11, FBXO34, FCAR, FCER1A, FCER1G, FCGR2A, FCGR2C, FCGR3B, FCMR, FCN1, FEM1C, FERMT3, FFAR2, FGD2, FLNC, FLT4, FMNL1, FN1, FNIP2, FOSL1, FOSL2, FOXC2, FOXO1, FPR1, FPR2, FPR3, FYB1, G0S2, GAB2, GAS7, GBP1, GBP2, GBP5, GCH1, GCNT2, GJA1, GJB6, GLA, GLIS3, GLT1D1, GMFG, GNA13, GNG2, GOLGA8M, GPR132, GPR183, GPR35, GPRC5A, GPRIN3, GPSM3, GRHL1, GZMB, HAPSTR1, HAS2, HBEGF, HCK, HCLS1, HELZ2, HEY1, HIC1, HIF1A, HILPDA, HIVEP2, HK2, HK3, HLA-DRA, HMGA1, HMOX1, HSH2D, HSPB8, HSPH1, ICAM1, ICAM3, IDI1, IER3, IFIH1, IFRD1, IGF1, IL10, IL1B, IL1RN, IL2RG, IL36G, IL4I1, IL7R, INO80D, INSIG1, IPMK, IQCJ-SCHIP1, IRAK2, IRF1, IRF4, IRF7, IRF8, IRGQ, ISG20, ITGA4, ITGA5, ITGAL, ITGAM, ITGAX, ITGB2, ITPKC, ITPRIP, IVL, IVNS1ABP, JARID2, JMJD1C, JMJD6, KALRN, KBTBD11, KCNJ2, KCNK6, KDM5D, KDM6B, KIAA0232, KIF21B, KLF6, KLHL15, KLHL21, KLHL24, KLHL4, KLHL6, KLK12, KMT2E, KPNA4, KRT24, KRT6B, KRTDAP, KYNU, LACTB, LAPTM5, LAT2, LAYN, LCN10, LCOR, LCP1, LCP2, LDLR, LEMD3, LGMN, LIF, LILRA2, LILRA5, LILRB2, LIMD2, LIPG, LITAF, LONRF3, LOX, LPXN, LRRC25, LRRC8B, LSMEM1, LST1, LTB, LUZP1, LYN, LYPD5, LYVE1, LYZ, MAFF, MAFG, MAFK, MAP1S, MAP2K3, MAP3K8, MAP4K2, MAPKAPK2, MARCKS, MAST4, MB21D2, MBOAT1, MCL1, MCOLN2, MED13, MEDAG, MGAM, MLXIP, MME, MMP1, MMP10, MMP9, MMRN1, MNDA, MOB3A, MPEG1, MRNIP, MS4A6A, MSMO1, MSX1, MX2, MXD1, MYADM, MYL4, MYO1F, MYO1G, NABP1, NAMPT, NCF1, NCF2, NCF4, NCKAP1L, NCKAP5L, NCOA7, NDEL1, NDRG1, NEDD9, NEURL3, NFAM1, NFAT5, NFATC1, NFATC2, NFIL3, NFKB1, NFKB2, NFKBIA, NFKBIB, NFKBID, NFKBIE, NFKBIZ, NFYA, NID1, NID2, NKG7, NKX3-1, NLRP3, NNMT, NOCT, NR2F1, NR4A3, NRIP1, NRP2, NUAK2, NUFIP2, OAF, OASL, OSBP2, OSM, OTUD4, P2RY10, P2RY13, P2RY8, PADI2, PADI4, PARVG, PAX8, PDE4A, PDK4, PDP1, PDPN, PELI1, PFKFB3, PGM2L1, PHF13, PHF23, PHLDA1, PHLDB2, PI3, PIEZO2, PIGA, PIK3AP1, PIK3R5, PILRA, PIM1, PIM2, PKHD1L1, PKIG, PLA2G4C, PLAUR, PLCB2, PLCXD1, PLEK, PLEKHF1, PLEKHG1, PLEKHO1, PLEKHO2, PLIN2, PLK3, PLOD2, PLXNC1, PMAIP1, PMEL, PMP22, PNP, PNPLA8, PNRC2, PPFIBP1, PPIF, PPM1D, PPP1R15A, PPP1R15B, PPP1R2, PPP1R3B, PPP2R1B, PPRC1, PPTC7, PRDM1, PRDM8, PRF1, PRKCB, PRMT2IP, PROK2, PROX1, PSME4, PTGS2, PTP4A1, PTPN14, PTPRC, PTPRE, PTX3, PXDC1, R3HDM4, RAB11FIP1, RAB11FIP5, RAB31, RAB8B, RALGDS, RASGRP2, RASGRP4, RASSF2, RASSF5, RBKS, RBM38, RCAN1, REL, RELN, RELT, RGS16, RGS2, RHOG, RHOJ, RIGI, RIPK2, RIPOR2, RLF, RLIM, RND1, RNF122, RNF152, RNF19B, RRP12, RUNX3, S100A12, S100A8, S100A9, SAMD4A, SAMSN1, SASH3, SAT1, SAV1, SBNO2, SCARF1, SCHIP1, SEC24A, SELE, SELL, SELPLG, SEMA3D, SEMA4D, SEMA7A, SERPINA1, SERPINB1, SERPINB2, SERPINB9, SERPINE1, SERTAD1, SERTAD2, SESN2, SGMS2, SH2B3, SH2D2A, SH3TC1, SHB, SHROOM4, SIGLEC10, SIPA1, SIRAL2, SIRPB2, SKIL, SLA, SLC11A1, SLC16A3, SLC1A5, SLC25A25, SLC25A44, SLC2A3, SLC30A7, SLC35E4, SLC38A2, SLC38A4, SLC41A1, SLC43A2, SLC43A3, SLC45A3, SLC45A4, SLC4A7, SLC7A5, SLC7A7, SLCO4A1, SLPI, SNTB2, SOCS1, SOCS2, SOCS5, SOD2, SORL1, SOX17, SOX7, SPAG9, SPATA2L, SPI1, SPINK9, SPOCK2, SPRR1A, SPRR1B, SPRR2A, SPRR3, SQSTM1, SRGAP2B, SRGN, SSH1, SSH2, ST3GAL1, ST6GALNAC3, ST8SIA4, STARD4, STARD8, STC1, STK17A, STK32B, STK4, STK40, STX11, STX3, SUSD6, SWAP70, SYNE3, SYNJ2, SYNM, TAGAP, TAL1, TBC1D9, TBXAS1, TCAF2, TCIM, TENT4A, TFF3, TFPI, TFPI2, TGFB1, TGFB3, TGIF1, TGIF2, TGM2, THBS1, THEMIS2, TICAM1, TIFA, TIPARP, TLE3, TLE4, TLNRD1, TLR2, TM4SF1, TM4SF18, TMEM51, TMEM70, TMEM88, TNFAIP2, TNFAIP3, TNFAIP6, TNFRSF10B, TNFRSF10D, TNFRSF11A, TNFRSF12A, TNFRSF1B, TNFRSF4, TNFSF13B, TNFSF8, TOP1, TP53BP2, TRAF1, TRAT1, TREM1, TRIB1, TRIM25, TSC22D1, TSC22D2, TSPAN5, TUBB6, TYROBP, UAP1, UCP2, UGCG, UHRF2, UPP1, USP12, USP31, USP9Y, UTY, VAV1, VCAM1, VMP1, VNN2, VPS37B, WAS, WDFY4, WTAP, WWTR1, XBP1, YPEL2, ZAP70, ZBP1, ZBTB10, ZBTB17, ZBTB18, ZBTB21, ZC3H12A, ZC3H12D, ZC3HAV1, ZDHHC14, ZFAND5, ZFPM2, ZNF267, ZNF281, ZNF697, ZNFX1, ZNRF1, ZP2, ZSWIM6

Column: 41467_2023_36163_MOESM3_ESM.xlsx-Fig_1A-C_Supp_1-3-TRANSCRIPT-Unnamed_2
Genes (765): ABCA4, ABHD17B, ABHD5, ABL2, ACER3, ACKR3, ACSL1, ADA, ADAM19, ADAM8, ADAMTS12, ADAMTS4, ADAMTS7, ADAMTS9, ADD3, ADGRE1, ADGRE2, ADGRE3, ADGRE5, ADGRG1, ADGRG3, ADM, ADNP2, AEN, AFF4, AGO2, AGPAT4, AIF1, AKAP12, AKAP13, ALAS1, ALOX12B, ALOX5, ALPK3, AMD1, AMPD2, ANGPT2, ANGPTL4, ANTXR2, AOAH, APBA2, APBB1IP, APOBEC3A, APOBR, APOL6, APOLD1, ARHGAP29, ARHGAP4, ARHGAP9, ARID3A, ARID4B, ARID5A, ARID5B, ARIH1, ARL13B, ARL4C, ARL5B, ARPC5L, ARRB2, ARRDC3, ART4, ASXL1, ATG2A, ATP13A3, B3GNT5, B3GNT7, B4GALT5, BACH1, BAG3, BASP1, BATF3, BAZ1A, BBC3, BCAR1, BCAR3, BCAT1, BCL10, BCL2A1, BCL2L11, BCL6, BCORL1, BDKRB2, BID, BIRC2, BIRC3, BLK, BMAL1, BMP2, BTBD19, C16orf54, C17orf107, C2CD4A, C2CD4B, C3orf52, C6orf141, C9orf72, CALCRL, CCDC102B, CCDC9, CCL2, CCL20, CCL21, CCN1, CCNK, CCNT1, CCNYL1, CCR4, CCR7, CD163, CD163L1, CD1A, CD200, CD22, CD274, CD28, CD300A, CD300E, CD37, CD5, CD53, CD55, CD6, CD79A, CD83, CD86, CDC42EP2, CDC42EP3, CDH13, CDK17, CDK2, CDK6, CDKN1A, CEBPD, CEMIP2, CEP170, CGNL1, CHD1, CHD7, CHIC2, CHRDL1, CLDN1, CLEC12A, CLEC4E, CLN8, CMTM7, CNKSR3, CNST, COLEC12, COQ10B, CORO1A, COTL1, COXFA4L3, CPEB4, CREB5, CREM, CRY1, CSF1R, CSF2RA, CSF3, CSF3R, CSRNP1, CST7, CTSS, CTTNBP2NL, CUBN, CXCL11, CXCL16, CXCL2, CXCL3, CXCL8, CXCL9, CXCR1, CXCR2, CXCR4, CYBA, CYBB, CYLD, CYP4F3, CYTH1, CYTH4, CYTIP, DAPK3, DCUN1D3, DDIT3, DDIT4, DENND4A, DEPP1, DGAT2, DLC1, DLGAP2, DMTN, DNAJA1, DNAJA4, DNAJB4, DNAJB9, DNMBP, DOCK5, DOK2, DOK3, DOT1L, DTX1, DUSP10, DUSP4, DUSP5, DUSP6, DUSP8, DYRK3, EFEMP1, EFHD2, EFNA5, EGLN3, EHD1, EIF1AY, EIF5, ELF1, ELL, ELL2, ELOA, ELOVL5, EMILIN2, EMP1, ENTREP1, EPB41L2, EPHB2, EREG, ERF, ERI1, ERO1A, ERRFI1, ETS2, EXOC3L1, EZH2, F3, FAM107B, FAM171B, FAM174B, FAM222A, FAM43A, FBXO11, FBXO34, FCAR, FCER1A, FCER1G, FCGR2A, FCGR3B, FCMR, FCN1, FEM1C, FERMT3, FFAR2, FGD2, FLNC, FLT4, FMNL1, FN1, FNIP2, FOSL1, FOSL2, FOXC2, FOXO1, FPR1, FPR2, FPR3, FYB1, G0S2, GAB2, GAS7, GBP1, GBP2, GBP5, GCH1, GCNT2, GJA1, GJB6, GLA, GLIS3, GLT1D1, GMFG, GNA13, GNG2, GOLGA8M, GPR132, GPR183, GPR35, GPRC5A, GPRIN3, GPSM3, GRHL1, GZMB, HAPSTR1, HAS2, HBEGF, HCK, HCLS1, HELZ2, HEY1, HIC1, HIF1A, HILPDA, HIVEP2, HK2, HK3, HLA-DRA, HMGA1, HMOX1, HSH2D, HSPB8, HSPH1, ICAM1, ICAM3, IDI1, IER3, IFIH1, IFRD1, IGF1, IL10, IL1B, IL1RN, IL2RG, IL36G, IL4I1, IL7R, INO80D, INSIG1, IPMK, IRAK2, IRF1, IRF4, IRF7, IRF8, IRGQ, ISG20, ITGA4, ITGA5, ITGAL, ITGAM, ITGAX, ITGB2, ITPKC, ITPRIP, IVL, IVNS1ABP, JARID2, JMJD1C, JMJD6, KALRN, KBTBD11, KCNJ2, KCNK6, KDM5D, KDM6B, KIAA0232, KIF21B, KLF6, KLHL15, KLHL21, KLHL24, KLHL4, KLHL6, KLK12, KMT2E, KPNA4, KRT24, KRT6B, KRTDAP, KYNU, LACTB, LAPTM5, LAT2, LAYN, LCN10, LCOR, LCP1, LCP2, LDLR, LEMD3, LGMN, LIF, LILRA2, LILRA5, LILRB2, LIMD2, LIPG, LITAF, LONRF3, LOX, LPXN, LRRC25, LRRC8B, LSMEM1, LST1, LTB, LUZP1, LYN, LYPD5, LYVE1, LYZ, MAFF, MAFG, MAFK, MAP1S, MAP2K3, MAP3K8, MAP4K2, MAPKAPK2, MARCHF3, MAST4, MB21D2, MBOAT1, MCL1, MCOLN2, MED13, MEDAG, MGAM, MLXIP, MME, MMP1, MMP10, MMP9, MMRN1, MNDA, MOB3A, MPEG1, MRNIP, MS4A6A, MSMO1, MSX1, MX2, MXD1, MYADM, MYL4, MYO1F, MYO1G, NABP1, NAMPT, NCF1, NCF2, NCF4, NCKAP1L, NCKAP5L, NCOA7, NDEL1, NDRG1, NEDD9, NEURL3, NFAM1, NFAT5, NFATC1, NFATC2, NFIL3, NFKB1, NFKB2, NFKBIA, NFKBIB, NFKBID, NFKBIE, NFKBIZ, NFYA, NID1, NID2, NKG7, NKX3-1, NLRP3, NNMT, NOCT, NR2F1, NR4A3, NRIP1, NRP2, NUAK2, NUFIP2, OAF, OASL, OSBP2, OSM, OTUD4, P2RY10, P2RY13, P2RY8, PADI2, PADI4, PARVG, PAX8, PDE4A, PDK4, PDP1, PDPN, PELI1, PFKFB3, PGM2L1, PHF13, PHF23, PHLDA1, PHLDB2, PI3, PIEZO2, PIGA, PIK3AP1, PIK3R5, PILRA, PIM1, PIM2, PKHD1L1, PKIG, PLA2G4C, PLAUR, PLCB2, PLCXD1, PLEK, PLEKHF1, PLEKHG1, PLEKHO1, PLEKHO2, PLIN2, PLK3, PLOD2, PLXNC1, PMAIP1, PMEL, PMP22, PNP, PNPLA8, PNRC2, PPFIBP1, PPIF, PPM1D, PPP1R15A, PPP1R15B, PPP1R2, PPP1R3B, PPP2R1B, PPRC1, PPTC7, PRDM1, PRDM8, PRF1, PRKCB, PRMT2IP, PROK2, PROX1, PSME4, PTGS2, PTP4A1, PTPN14, PTPRC, PTPRE, PTX3, PXDC1, R3HDM4, RAB11FIP1, RAB11FIP5, RAB31, RAB8B, RALGDS, RASGRP2, RASGRP4, RASSF2, RBKS, RBM38, RCAN1, REL, RELN, RELT, RGS16, RGS2, RHOG, RHOJ, RIGI, RIPK2, RIPOR2, RLF, RLIM, RND1, RNF122, RNF152, RNF19B, RRP12, RUNX3, S100A12, S100A8, S100A9, SAMD4A, SAMSN1, SASH3, SAT1, SAV1, SBNO2, SCARF1, SCHIP1, SEC24A, SELE, SELL, SELPLG, SEMA3D, SEMA4D, SEMA7A, SERPINA1, SERPINB1, SERPINB2, SERPINB9, SERPINE1, SERTAD1, SERTAD2, SESN2, SGMS2, SH2B3, SH2D2A, SH3TC1, SHB, SHROOM4, SIGLEC10, SIPA1, SIRAL2, SIRPB2, SKIL, SLA, SLC11A1, SLC16A3, SLC1A5, SLC25A25, SLC25A44, SLC2A3, SLC30A7, SLC35E4, SLC38A2, SLC38A4, SLC41A1, SLC43A2, SLC43A3, SLC45A3, SLC45A4, SLC4A7, SLC7A5, SLC7A7, SLCO4A1, SLPI, SNTB2, SOCS1, SOCS2, SOCS5, SORL1, SOX17, SOX7, SPAG9, SPATA2L, SPI1, SPINK9, SPOCK2, SPRR1A, SPRR1B, SPRR2A, SPRR3, SQSTM1, SRGAP2B, SRGN, SSH1, SSH2, ST3GAL1, ST6GALNAC3, ST8SIA4, STARD4, STARD8, STC1, STK17A, STK32B, STK4, STK40, STX11, STX3, SUSD6, SWAP70, SYNE3, SYNJ2, SYNM, TAGAP, TAL1, TBC1D9, TBXAS1, TCAF2, TCIM, TENT4A, TFF3, TFPI, TFPI2, TGFB1, TGFB3, TGIF1, TGIF2, TGM2, THBS1, THEMIS2, TICAM1, TIFA, TIPARP, TLE3, TLE4, TLNRD1, TLR2, TM4SF1, TM4SF18, TMEM51, TMEM70, TMEM88, TNFAIP2, TNFAIP3, TNFAIP6, TNFRSF10B, TNFRSF10D, TNFRSF11A, TNFRSF12A, TNFRSF1B, TNFRSF4, TNFSF13B, TNFSF8, TOP1, TP53BP2, TRAF1, TRAT1, TREM1, TRIB1, TRIM25, TSC22D1, TSC22D2, TSPAN5, TUBB6, TYROBP, UAP1, UCP2, UGCG, UHRF2, UPP1, USP12, USP31, USP9Y, UTY, VAV1, VCAM1, VMP1, VNN2, VPS37B, WAS, WDFY4, WTAP, WWTR1, XBP1, YPEL2, ZAP70, ZBP1, ZBTB10, ZBTB17, ZBTB18, ZBTB21, ZC3H12A, ZC3H12D, ZC3HAV1, ZDHHC14, ZFAND5, ZFPM2, ZNF267, ZNF281, ZNF697, ZNFX1, ZNRF1, ZP2, ZSWIM6

Column: 41467_2023_36163_MOESM3_ESM.xlsx-Fig_1A-C_Supp_1-3-TRANSCRIPT-GeneName
Genes (273): ABCC9, ACTA2, ADAM33, ADCY1, ADCY3, ADCY5, AEBP1, AFAP1L2, AJUBA, ALDH3A2, ALDH4A1, ANKRD29, ANLN, ANO1, AOC3, APCDD1, APLNR, APOE, AQP3, ARHGEF17, ARHGEF4, ARSI, ASCL2, B4GALT2, BAHCC1, BGN, BHLHE41, BMP7, BOC, C1QTNF1, C1S, C6orf132, CAMKK1, CAMSAP3, CCDC3, CCNA2, CDC42BPG, CDCA7L, CDK18, CEP170B, CHL1, CIART, CMKLR1, CNTFR, CNTN1, COBL, COL14A1, COL16A1, COL17A1, COL5A1, COL5A3, COL6A1, COL6A3, COL6A5, COL7A1, CORIN, CPE, CRABP1, CRABP2, CSPG4, CTSK, CXCL14, CYB561, CYP26B1, CYP4F12, DBP, DCAF4, DCN, DDR1, DKK4, DLL1, DLX3, DSP, EDNRA, EEF2K, EFHD1, EFS, EGFR, ENTPD3, EPS8L2, ERBB2, EVI5L, EVPL, FAT2, FBLN2, FGFR2, FGFR3, FMOD, FOXF2, FRZB, FSHR, GAS1, GJA3, GLCE, GPC1, GPC4, GPNMB, GPRC5C, GPT2, GRID1, GRIP2, GSTT1, HES2, HLF, HOPX, HR, HRC, HSPB7, ID1, IGFBP2, IGSF9, IL17RE, INAVA, IRAG1, ISLR, ITGB5, KCNJ5, KIF18B, KLC3, KLHDC8B, KRCC1, KREMEN1, KREMEN2, KRT15, LAD1, LAMA3, LAMB4, LARGE2, LBH, LGI4, LGR4, LGR6, LRP3, MAB21L4, MACROH2A2, MAPT, MBLAC2, MCAM, MCM4, METTL26, MFGE8, MOXD1, MRC2, MRI1, MRPL4, MST1R, MT1E, MT4, MXRA5, MYH14, MYL9, MYLK, NDFIP2, NET1, NFIX, NGFR, NIPSNAP3A, NOS1, NOTCH3, NPNT, NPR3, NR1D1, NRIP2, NSG1, NT5DC2, NTF3, OPLAH, OVOL1, PACSIN3, PARM1, PAX9, PCDH7, PCDHB11, PCOLCE, PDE3A, PDE5A, PDGFRB, PDLIM2, PER3, PHGDH, PHLDA3, PHYHD1, PITPNM3, PITX1, PKMYT1, PKP1, PLEKHG6, PLEKHH2, POU3F3, PPP2R2C, PRELP, PRRX1, PRSS8, PTK7, PTN, PTP4A3, PTPN13, PTPN5, PTPRF, PYCR3, RAB27B, RAB3C, RAB3D, RAPGEFL1, RARG, RARRES2, RASA4, RCAN2, RGS6, RIN1, RIPK4, RNF128, RNF43, ROR1, RPL7, RPLP0, RPS23, RPS4X, RYR3, SACK1H, SCUBE2, SDC1, SERPINF1, SERTAD4, SGPP2, SHOX2, SIM2, SLC60A1, SLC6A15, SLC7A2, SLITRK3, SMO, SMOC2, SOD3, SORBS2, SOX14, SOX15, SPEG, ST6GALNAC1, STEAP4, STUM, SUSD2, SYNGR1, TAGLN, TBX2, TEF, TENM4, TENT5B, TFAP2A, TFAP2C, TINCR, TMEM128, TMEM237, TMPRSS4, TNC, TNS4, TOP2A, TP53AIP1, TP63, TP73, TPM1, TPO, VEGFD, VSNL1, VWA2, VWA7, WDR17, WIPF3, WNT10A, WNT3A, WNT5A, WNT6, ZNF185

Column: 41467_2023_36163_MOESM3_ESM.xlsx-Fig_1A-C_Supp_1-3-TRANSCRIPT-Gene_ID
Genes (273): ABCC9, ACTA2, ADAM33, ADCY1, ADCY3, ADCY5, AEBP1, AFAP1L2, AJUBA, ALDH3A2, ALDH4A1, ANKRD29, ANLN, ANO1, AOC3, APCDD1, APLNR, APOE, AQP3, ARHGEF17, ARHGEF4, ARSI, ASCL2, B4GALT2, BGN, BHLHE41, BMP7, BOC, C1QTNF1, C1S, C6orf132, CAMKK1, CAMSAP3, CCDC3, CCNA2, CDC42BPG, CDCA7L, CDK18, CEP170B, CHL1, CIART, CMKLR1, CNTFR, CNTN1, COBL, COL14A1, COL16A1, COL17A1, COL5A1, COL5A3, COL6A1, COL6A3, COL6A5, COL7A1, CORIN, CPE, CRABP1, CRABP2, CSPG4, CTSK, CXCL14, CYB561, CYP26B1, CYP4F12, DBP, DCAF4, DCN, DDR1, DKK4, DLL1, DLX3, DSP, EDNRA, EEF2K, EFHD1, EFS, EGFR, ENTPD3, EPS8L2, ERBB2, EVI5L, EVPL, FAT2, FBLN2, FGFR2, FGFR3, FMOD, FOXF2, FRZB, FSHR, GAS1, GJA3, GLCE, GPC1, GPC4, GPNMB, GPRC5C, GPT2, GRID1, GRIP2, HES2, HLF, HOPX, HR, HRC, HSPB7, ID1, IGFBP2, IGSF9, IL17RE, INAVA, IQANK1, IRAG1, ISLR, ITGB5, KCNJ5, KIF18B, KLC3, KLHDC8B, KRCC1, KREMEN1, KREMEN2, KRT15, LAD1, LAMA3, LAMB4, LARGE2, LBH, LGI4, LGR4, LGR6, LRP3, MAB21L4, MACROH2A2, MAPT, MBLAC2, MCAM, MCM4, METTL26, MFGE8, MOXD1, MRC2, MRI1, MRPL4, MST1R, MT1E, MT4, MXRA5, MYH14, MYL9, MYLK, NDFIP2, NET1, NFIX, NGFR, NIPSNAP3A, NOS1, NOTCH3, NPNT, NPR3, NR1D1, NRIP2, NSG1, NT5DC2, NTF3, OPLAH, OVOL1, PACSIN3, PARM1, PAX9, PCDH7, PCDHB11, PCOLCE, PDE3A, PDE5A, PDGFRB, PDLIM2, PER3, PHGDH, PHLDA3, PHYHD1, PITPNM3, PITX1, PKMYT1, PKP1, PLEKHG6, PLEKHH2, POU3F3, PPP2R2C, PRELP, PRRX1, PRSS8, PTK7, PTN, PTP4A3, PTPN13, PTPN5, PTPRF, PYCR3, RAB27B, RAB3C, RAB3D, RAPGEFL1, RARG, RARRES2, RASA4, RCAN2, RGS6, RIN1, RIPK4, RNF128, RNF43, ROR1, RPL7, RPLP0, RPS23, RPS4X, RYR3, SACK1H, SCUBE2, SDC1, SEPTIN4, SERPINF1, SERTAD4, SGPP2, SHOX2, SIM2, SLC60A1, SLC6A15, SLC7A2, SLITRK3, SMO, SMOC2, SOD3, SORBS2, SOX14, SOX15, SPEG, ST6GALNAC1, STEAP4, STUM, SUSD2, SYNGR1, TAGLN, TBX2, TEF, TENM4, TENT5B, TFAP2A, TFAP2C, TINCR, TMEM128, TMEM237, TMPRSS4, TNC, TNS4, TOP2A, TP53AIP1, TP63, TP73, TPM1, TPO, VEGFD, VSNL1, VWA2, VWA7, WDR17, WIPF3, WNT10A, WNT3A, WNT5A, WNT6, ZNF185
